Paper: PMC12371494
Source: Rummagene, which extracts columns of genes from supplementary tables. Genes are given as human symbols even where the study used another organism, and not in the table's order.

Column: bg5c00099_si_001.pdf-23-S19
Genes (10): FAU, RPS20, RPS21, RPS23, RPS24, RPS25, RPS26, RPS27, RPS28, RPS29
